Paper: PMC11653169
Source: Rummagene, which extracts columns of genes from supplementary tables. Genes are given as human symbols even where the study used another organism, and not in the table's order.

Column: MNFR-68-2400584.nxml-TABLE_3-Gene_symbol
Genes (18): ADGRG2, BCO1, CTRB1, EIF2AK3, ENPP7, GIMD1, GJB4, HPGD, LCN2, NAGA, NDRG1, NPY, PAPSS1, PLB1, SCIN, SLC30A10, SLC4A2, VIP

Column: MNFR-68-2400584-s005.docx-0-Gene_symbol
Genes (58): ACAP1, ARHGAP9, ARPC1B, B2M, CCL5, CNN2, CORO1A, DGKQ, DRD2, DUSP2, EPS8L1, FAAH, HLA-A, HMCN2, ITGAL, ITGB7, JUNB, KCNT1, LAT, LCK, LTB, MT-ATP6, MT-CO2, MYO1G, NOP16, PNRC1, PPP1R15A, RAC2, RACK1, RPL11, RPL12, RPL13, RPL18, RPL18A, RPL31, RPL37A, RPL8, RPLP0, RPLP2, RPS12, RPS14, RPS16, RPS18, RPS3, RPS5, RPSA, S1PR4, SEPTIN1, SHISA5, SMPDL3A, SRM, TAGAP, TGFBR3L, TNFAIP3, TPT1, ZFP36, ZFP36L2, ZNF445
